Paper: PMC6073738
Gene lists read by software from the paper's tables and supplementary files (Rummagene). Names were converted to human gene symbols, whatever the organism studied; row order is not kept.

Column: ijms-19-01929.nxml--Gene
Genes (7): GAPDH GRIN3A GRIN2B GRIN2C GRIN2A GRIN2D GRIN3B
